Paper: PMC7491406
Source: Rummagene, which extracts columns of genes from supplementary tables. Genes are given as human symbols even where the study used another organism, and not in the table's order.

Column: rccm.201912-2338OC_portas_supplementary_table_6.xlsx-FVC-GENE
Caption: Author disclosures
Genes (101): ACTN3, ACTN4, AJAP1, ANGPT1, ANGPT2, ARNT, BAIAP2, BMP7, CAV2, CDH3, CDH4, CELSR1, CLDN20, CLOCK, CRHR1, CSNK2B, CTNNA2, CTNNA3, CXXC4, DAAM1, DAG1, DKK3, DLL4, ELN, EPAS1, ESR1, FARP2, FGF2, FGFR3, FLT1, FOSL1, FOXA1, GDF5, GDF6, GLI3, GSK3A, GSK3B, HIF3A, HOXA1, HOXB2, HOXB3, HOXB4, HOXB5, ICAM1, ITGAL, ITGB4, ITGB5, JAG1, JUP, KAT7, KAT8, LMO7, LRP6, MMP16, MMP24, MMP9, MUC1, MUC15, MUC6, NCOR2, NF1, NFAT5, NFATC1, NFATC3, NOTCH1, NOTCH3, NOTCH4, NR3C1, PDGFA, PECAM1, PKP4, PLEC, PPARD, RAC1, RARG, RHOA, ROR2, RUNX1, RUNX3, RYK, SCRIB, SERPINB2, SERPINC1, SERPING1, SERPINI1, SIRT1, SMAD1, SMAD3, SMAD6, SOX9, TCF7L1, TLN2, TP63, VCL, WIF1, WNT2B, WNT3, WNT4, WNT7A, WNT9A, WNT9B

Column: rccm.201912-2338OC_portas_supplementary_table_6.xlsx-RATIO-GENE
Caption: Author disclosures
Genes (112): ACTG2, ACTN1, ADAM33, AJAP1, ANGPT1, ARNT, ARVCF, BMP1, BMP7, CCND1, CDH1, CDH2, CLDN18, CLDN23, CLOCK, COL1A1, COL1A2, CRABP1, CSNK2A2, CSNK2B, CTNNA2, CTNNA3, CTNNB1, CTNND1, DAG1, DKK2, ELN, ESR1, FARP2, FGF2, FGF7, FGFR2, FGFR3, FGFR4, FLNB, FLT1, FZD3, FZD6, GFI1, GJA1, GJE1, GLI2, GLI3, HIF1A, HIF3A, HOXB3, ITGAL, ITGB1, KAT7, LEF1, MAML1, MAPRE1, MAPRE2, MMP14, MMP2, MMP25, MUC1, MUC4, MUC6, NCOR2, NFAT5, NFATC1, NFATC2, NFATC3, NOTCH2, NOTCH4, NR3C1, PDGFB, PDGFC, PKP2, PKP4, PPARD, PPL, RARA, RARG, RHOA, ROR1, RUNX1, RUNX3, RYK, SENP2, SERPING1, SFRP2, SFTPC, SHH, SIRPA, SMAD3, SMAD5, SMAD6, SMAD7, SMO, SOX9, SPRY4, SUFU, TCF7L1, TCF7L2, TIMP2, TIMP3, TJP2, TJP3, TLN1, TP63, VCL, VEGFC, WLS, WNT16, WNT2B, WNT3A, WNT4, WNT7A, WNT8B, WNT9A

Column: rccm.201912-2338OC_portas_supplementary_table_5.xlsx-98_255_SNPs_in_372_genes-GENE
Caption: Author disclosures
Genes (369): ABCA3, ACTA2, ACTG2, ACTN1, ACTN2, ACTN3, ACTN4, ADAM33, AGT, AJAP1, ALDH1A1, ALDH1A2, ALDH1A3, ANGPT1, ANGPT2, ARNT, ARVCF, ASCL1, BAIAP2, BMP1, BMP2, BMP7, CAV1, CAV2, CAV3, CBLL1, CCN4, CCND1, CDH1, CDH2, CDH3, CDH4, CDH5, CEBPA, CELSR1, CELSR2, CELSR3, CLDN1, CLDN14, CLDN18, CLDN20, CLDN23, CLDN3, CLDN4, CLDN5, CLOCK, COL1A1, COL1A2, CRABP1, CRABP2, CRHBP, CRHR1, CSNK1A1, CSNK1E, CSNK2A1, CSNK2A2, CSNK2B, CTNNA1, CTNNA2, CTNNA3, CTNNB1, CTNND1, CXXC4, CYP26A1, CYP26B1, CYP26C1, DAAM1, DAG1, DKK1, DKK2, DKK3, DKK4, DLG5, DLL1, DLL3, DLL4, DNM1, DNM2, DSC2, DSG1, DSG2, DSG3, DSG4, DVL1, DVL2, DVL3, ELN, EPAS1, ESAM, ESR1, ESR2, EYA1, F11R, FARP2, FGF2, FGF3, FGF4, FGF7, FGFR2, FGFR3, FGFR4, FLNB, FLT1, FLT4, FOSL1, FOXA1, FOXA2, FOXJ1, FRZB, FZD1, FZD10, FZD2, FZD3, FZD4, FZD5, FZD6, FZD7, FZD8, FZD9, GDF11, GDF5, GDF6, GDF7, GFI1, GJA1, GJA4, GJB3, GJD2, GJE1, GLI1, GLI2, GLI3, GLI4, GSK3A, GSK3B, HAT1, HDAC1, HDAC2, HDAC3, HDAC7, HES1, HGF, HGS, HIF1A, HIF3A, HOXA1, HOXA2, HOXB2, HOXB3, HOXB4, HOXB5, ICAM1, ICAM2, IGF2, IQGAP1, ITGA6, ITGA7, ITGAL, ITGB1, ITGB2, ITGB4, ITGB5, JAG1, JAG2, JAM2, JAM3, JUP, KAT6A, KAT7, KAT8, LEF1, LMO7, LRAT, LRP5, LRP6, MAML1, MAPRE1, MAPRE2, MCAM, MIF, MMP1, MMP12, MMP13, MMP14, MMP16, MMP19, MMP2, MMP20, MMP24, MMP25, MMP28, MMP7, MMP8, MMP9, MUC1, MUC12, MUC13, MUC15, MUC16, MUC17, MUC19, MUC20, MUC3A, MUC4, MUC5AC, MUC6, MUC7, MYC, NCOR2, NF1, NFAT5, NFATC1, NFATC2, NFATC3, NFATC4, NKX2-1, NODAL, NOTCH1, NOTCH2, NOTCH3, NOTCH4, NR3C1, PDGFA, PDGFB, PDGFC, PDGFD, PECAM1, PIK3CG, PKP1, PKP2, PKP3, PKP4, PLEC, PNN, PPARD, PPL, RAC1, RARA, RARG, RB1, RBP1, RBP2, RBPJ, RHOA, ROCK2, ROR1, ROR2, RUNX1, RUNX3, RYK, SCGB1A1, SCRIB, SENP2, SERPINA1, SERPINA10, SERPINA11, SERPINA12, SERPINA3, SERPINA4, SERPINA5, SERPINA6, SERPINA9, SERPINB1, SERPINB10, SERPINB11, SERPINB12, SERPINB13, SERPINB2, SERPINB3, SERPINB4, SERPINB5, SERPINB6, SERPINB7, SERPINB8, SERPINB9, SERPINC1, SERPIND1, SERPINE1, SERPINE2, SERPINF1, SERPINF2, SERPING1, SERPINH1, SERPINI1, SERPINI2, SFRP1, SFRP2, SFRP4, SFRP5, SFTPB, SFTPC, SHH, SIRPA, SIRT1, SIRT2, SIRT3, SIRT4, SIRT5, SIRT6, SIRT7, SIX1, SMAD1, SMAD2, SMAD3, SMAD4, SMAD5, SMAD6, SMAD7, SMAD9, SMO, SNAI1, SNAI2, SNAI3, SOX11, SOX17, SOX2, SOX9, SPOCK2, SPRY1, SPRY2, SPRY4, STAT3, STRA6, SUFU, TCF7, TCF7L1, TCF7L2, TEK, TGFB1, TGFB3, TIE1, TIMP2, TIMP3, TIMP4, TJP1, TJP2, TJP3, TLN1, TLN2, TP63, TTF1, VANGL1, VANGL2, VCL, VEGFA, VEGFB, VEGFC, WASF1, WIF1, WLS, WNT10A, WNT10B, WNT11, WNT16, WNT2, WNT2B, WNT3, WNT3A, WNT4, WNT5A, WNT5B, WNT6, WNT7A, WNT7B, WNT8A, WNT8B, WNT9A, WNT9B, ZYX

Column: rccm.201912-2338OC.nxml--Gene
Caption: Author disclosures
Genes (20): CSNK2B, CTNND1, ELN, FARP2, FGFR3, FGFR4, GFI1, GJE1, KAT7, MAPRE1, NFATC3, PDGFB, PPARD, RARA, RUNX3, SERPING1, SFRP2, SOX9, TCF7L1, WNT7A

Column: rccm.201912-2338OC_portas_supplementary_table_2.xlsx-List_of_initial_391_genes-Gene
Caption: Author disclosures
Genes (388): ABCA3, ACTA2, ACTG2, ACTN1, ACTN2, ACTN3, ACTN4, ADAM33, AGER, AGT, AJAP1, ALDH1A1, ALDH1A2, ALDH1A3, ANGPT1, ANGPT2, ARNT, ARVCF, ASCL1, BAIAP2, BMP1, BMP2, BMP4, BMP7, CAV1, CAV2, CAV3, CBLL1, CCN4, CCND1, CDH1, CDH2, CDH3, CDH4, CDH5, CEBPA, CELSR1, CELSR2, CELSR3, CLDN1, CLDN14, CLDN18, CLDN20, CLDN23, CLDN3, CLDN4, CLDN5, CLOCK, COL1A1, COL1A2, CRABP1, CRABP2, CRHBP, CRHR1, CSNK1A1, CSNK1E, CSNK2A1, CSNK2A2, CSNK2B, CTNNA1, CTNNA2, CTNNA3, CTNNB1, CTNND1, CXXC4, CYP26A1, CYP26B1, CYP26C1, DAAM1, DAG1, DKK1, DKK2, DKK3, DKK4, DLG5, DLL1, DLL3, DLL4, DNM1, DNM2, DSC2, DSG1, DSG2, DSG3, DSG4, DSP, DVL1, DVL2, DVL3, ELN, EPAS1, ESAM, ESR1, ESR2, EYA1, F11R, FARP2, FGF10, FGF18, FGF2, FGF3, FGF4, FGF7, FGFR2, FGFR3, FGFR4, FLNB, FLT1, FLT4, FOSL1, FOXA1, FOXA2, FOXJ1, FRZB, FZD1, FZD10, FZD2, FZD3, FZD4, FZD5, FZD6, FZD7, FZD8, FZD9, GATA6, GDF11, GDF5, GDF6, GDF7, GFI1, GJA1, GJA4, GJB3, GJD2, GJE1, GLI1, GLI2, GLI3, GLI4, GSK3A, GSK3B, HAT1, HDAC1, HDAC2, HDAC3, HDAC7, HES1, HGF, HGS, HHIP, HIF1A, HIF3A, HOXA1, HOXA2, HOXB2, HOXB3, HOXB4, HOXB5, ICAM1, ICAM2, IGF1, IGF2, IQGAP1, ITGA6, ITGA7, ITGAL, ITGAV, ITGB1, ITGB2, ITGB4, ITGB5, JAG1, JAG2, JAM2, JAM3, JUP, KAT6A, KAT7, KAT8, KDR, LEF1, LMO7, LRAT, LRP5, LRP6, MAML1, MAPRE1, MAPRE2, MCAM, MIF, MMP1, MMP12, MMP13, MMP14, MMP15, MMP16, MMP19, MMP2, MMP20, MMP24, MMP25, MMP28, MMP7, MMP8, MMP9, MUC1, MUC12, MUC13, MUC15, MUC16, MUC17, MUC19, MUC20, MUC3A, MUC4, MUC5AC, MUC6, MUC7, MYC, NCOR1, NCOR2, NF1, NFAT5, NFATC1, NFATC2, NFATC3, NFATC4, NKX2-1, NODAL, NOTCH1, NOTCH2, NOTCH3, NOTCH4, NR3C1, PARD3, PDGFA, PDGFB, PDGFC, PDGFD, PECAM1, PIK3CG, PKP1, PKP2, PKP3, PKP4, PLEC, PNN, PPARD, PPL, PTCH1, RAC1, RARA, RARB, RARG, RB1, RBP1, RBP2, RBPJ, RHOA, ROCK2, ROR1, ROR2, RUNX1, RUNX2, RUNX3, RYK, SCGB1A1, SCRIB, SENP2, SERPINA1, SERPINA10, SERPINA11, SERPINA12, SERPINA3, SERPINA4, SERPINA5, SERPINA6, SERPINA9, SERPINB1, SERPINB10, SERPINB11, SERPINB12, SERPINB13, SERPINB2, SERPINB3, SERPINB4, SERPINB5, SERPINB6, SERPINB7, SERPINB8, SERPINB9, SERPINC1, SERPIND1, SERPINE1, SERPINE2, SERPINF1, SERPINF2, SERPING1, SERPINH1, SERPINI1, SERPINI2, SFRP1, SFRP2, SFRP4, SFRP5, SFTPB, SFTPC, SFTPD, SHH, SIRPA, SIRT1, SIRT2, SIRT3, SIRT4, SIRT5, SIRT6, SIRT7, SIX1, SMAD1, SMAD2, SMAD3, SMAD4, SMAD5, SMAD6, SMAD7, SMAD9, SMO, SNAI1, SNAI2, SNAI3, SOX11, SOX17, SOX2, SOX9, SPOCK2, SPRY1, SPRY2, SPRY4, STAT3, STRA6, SUFU, TCF7, TCF7L1, TCF7L2, TEK, TGFB1, TGFB2, TGFB3, TIE1, TIMP2, TIMP3, TIMP4, TJP1, TJP2, TJP3, TLN1, TLN2, TNS1, TP63, TTF1, VANGL1, VANGL2, VCL, VEGFA, VEGFB, VEGFC, WASF1, WIF1, WLS, WNT10A, WNT10B, WNT11, WNT16, WNT2, WNT2B, WNT3, WNT3A, WNT4, WNT5A, WNT5B, WNT6, WNT7A, WNT7B, WNT8A, WNT8B, WNT9A, WNT9B, ZYX
